Paper: PMC13781600 (part 3 of 3)
Gene lists read by software from the paper's tables and supplementary files (Rummagene). Names were converted to human gene symbols, whatever the organism studied; row order is not kept.

Column: mmc5.xlsx-Autosomal_Inh_GHI49_SNPgenes-gene_name
Genes (107): AAK1 AASDHPPT ABAT ACHE AKR1C1 ARL14EPL ARLN ASAH1 ATF6B BRF1 CCN2 CES4A CISD2 CKB CLTA COL6A1 COMMD1 CRABP1 DPAGT1 EDC4 ERBB2 ETHE1 FAM32A HDAC3 HDGFL2 HLA-A HSPA1B HSPD1 IMPDH2 INPP5F IRF2BPL ITFG1 KDM1A KDM3B KIF15 KNSTRN LCMT1 LGALS1 LGI2 LHFPL6 LONRF2 LSM6 M6PR MIEN1 MMP24 MMP24OS MPV17L2 MRPL13 NDUFS2 NEDD4L NKAIN3 NOP58 NRBP1 NREP NUBP2 PAFAH1B1 PAK5 PCDHA1 PCDHA10 PCDHA11 PCDHA12 PCDHA13 PCDHA2 PCDHA3 PCDHA4 PCDHA5 PCDHA6 PCDHA7 PCDHA8 PCDHA9 PCDHAC1 PCDHAC2 PEG10 PERP PHC1 PLIN4 PNMA8A PRICKLE2 PRMT2 RAB3A RBM14-RBM4 RBM4 REEP1 RNF150 RPL30 RPN1 S100A6 SCRN1 SEC24C SERINC2 SLC38A1 SLC9B1 SOX11 SPSB3 SSRP1 SVBP SYT17 TINF2 TMEM269 TMEM42 TMX4 TOMM22 TPT1 TSEN15 TSN UTP11 ZMYND11

Column: mmc6.xlsx-Xlinked_Ex_CD14_SNPgenes-gene_name
Genes (13): ATRX CASK GPM6B HDAC8 MORF4L2 MTMR1 NAP1L3 OFD1 PAK3 REPS2 STS TCEAL4 TSR2

Column: mmc6.xlsx-Xlinked_Ex_CW20107_SNPgenes-gene_name
Genes (12): C1GALT1C1 CTPS2 HDAC8 KLHL13 NBDY NKAP NLGN3 PAK3 SYAP1 UBA1 VBP1 XIAP

Column: mmc6.xlsx-Xlinked_Ex_GHI126_SNPgenes-gene_name
Genes (22): ACOT9 ALG13 ATP6AP2 BEX2 BEX5 CLCN4 CTPS2 DACH2 GPM6B GYG2 HDAC6 LRCH2 MORF4L2 MXRA5 NLGN3 OFD1 PAK3 PIR RAB9B RBBP7 TSC22D3 TXLNG

Column: mmc6.xlsx-Xlinked_Inh_GHI126_SNPgenes-gene_name
Genes (5): ATP6AP2 BEX2 CLCN4 RAB9B ZCCHC12

Column: mmc6.xlsx-Xlinked_Ex_GHI49_SNPgenes-gene_name
Genes (6): CTPS2 GNL3L IDS KLHL15 PUDP UBA1

Column: mmc7.xlsx-iPSC_SNPgene_hotspot-gene_name
Genes (7): DLG3 NONO PIN4 RPS4X SLC7A3 TAF1 ZMYM3

Column: mmc8.xlsx-Inhibitory_sex-Gene
Genes (664): ABCB7 ABCD1 ACE2 ACOT9 ACSL4 ADGRG2 ADGRG4 AFF2 AGTR2 AIFM1 AKAP14 AKAP17A ALG13 AMER1 AMMECR1 AMOT ANOS1 AP1S2 APEX2 APLN APOO APOOL AR ARAF ARHGAP36 ARHGAP4 ARHGAP6 ARHGEF6 ARHGEF9 ARL13A ARMCX1 ARMCX2 ARMCX3 ARMCX4 ARMCX6 ARSD ARSF ARSH ARSL ARX ASB11 ASB12 ASB9 ASMT ASMTL ATG4A ATP11C ATP2B3 ATP6AP1 ATP6AP2 ATRX AWAT1 BCAP31 BCLAF3 BCOR BCORL1 BEND2 BEX1 BEX2 BEX3 BEX4 BEX5 BGN BMX BRCC3 BRS3 BRWD3 BTK C1GALT1C1 CA5B CACNA1F CAPN6 CASK CCDC120 CCDC160 CCDC22 CCNB3 CCNQ CD40LG CD99 CD99L2 CDK16 CDKL5 CENPI CENPVL1 CENPVL2 CENPVL3 CETN2 CFAP47 CFP CHIC1 CHM CHRDL1 CHST7 CITED1 CLCN4 CLCN5 CLDN2 CLIC2 CLTRN CMC4 CNKSR2 COL4A5 COL4A6 COX7B CRLF2 CSAG1 CSAG2 CSAG3 CSF2RA CSTF2 CT55 CTAG1A CTAG1B CTPS2 CUL4B CXorf38 CXorf58 CYBB CYLC1 CYSLTR1 DACH2 DCAF12L2 DCAF8L2 DCX DDX3X DGAT2L6 DGKK DHRSX DIAPH2 DIPK2B DKC1 DLG3 DMD DMRTC1 DMRTC1B DNAAF6 DNASE1L1 DOCK11 DRP2 DUSP9 DYNLT3 EBP EDA EDA2R EFHC2 EFNB1 EGFL6 EIF1AX EIF2S3 ELF4 ELK1 EMD ENOX2 EOLA1 EOLA2 ERAS ERCC6L EZHIP F8 F8A1 F8A2 F8A3 F9 FAAH2 FAM120C FAM133A FAM156A FAM156B FAM199X FAM3A FAM47C FAM50A FAM9B FANCB FGD1 FGF13 FGF16 FHL1 FLNA FMR1 FMR1NB FOXO4 FOXP3 FRMD7 FRMPD3 FRMPD4 FTSJ1 FUNDC1 FUNDC2 G6PD GAB3 GABRA3 GABRE GABRQ GAGE10 GATA1 GCNA GDI1 GDPD2 GEMIN8 GJB1 GK GLA GLOD5 GLRA2 GLUD2 GNG5B GNL3L GPC3 GPC4 GPKOW GPM6B GPR101 GPR143 GPR173 GPR34 GPR82 GPRASP1 GPRASP2 GPRASP3 GRIA3 GRIPAP1 GRPR GSPT2 GTPBP6 GUCY2F GYG2 H2AB2 H2BW2 HAUS3 HAUS7 HCCS HCFC1 HDAC6 HDAC8 HDX HEPH HMGB3 HMGN5 HNRNPH2 HPRT1 HS6ST2 HSD17B10 HSFX1 HSFX2 HTATSF1 HTR2C HUWE1 IDH3G IDS IGBP1 IGSF1 IKBKG IL13RA1 IL13RA2 IL1RAPL1 IL1RAPL2 IL3RA INTS6L IQSEC2 IRAK1 IRS4 ITGB1BP2 ITIH6 ITM2A JADE3 KANTR KCND1 KCNE5 KDM5C KDM6A KIAA1210 KIF4A KLF8 KLHL13 KLHL15 KLHL34 KLHL4 KRABD4 L1CAM LAGE3 LAMP2 LANCL3 LAS1L LDOC1 LHFPL1 LONRF3 LPAR4 LRCH2 MAGEA10 MAGEA11 MAGEA12 MAGEA2 MAGEA2B MAGEA4 MAGEB10 MAGEC3 MAGED1 MAGED2 MAGED4 MAGED4B MAGEE1 MAGEE2 MAGEH1 MAGIX MAGT1 MAMLD1 MAOA MAOB MAP3K15 MAP7D2 MAP7D3 MBNL3 MBTPS2 MCF2 MCTS1 MECP2 MED12 MED14 MID1 MID1IP1 MID2 MMGT1 MORC4 MORF4L2 MOSPD1 MOSPD2 MPP1 MSL3 MSN MTCP1 MTM1 MTMR1 MTMR8 MXRA5 NAA10 NAP1L2 NAP1L3 NBDY NCBP2L NDP NDUFA1 NDUFB11 NEXMIF NHS NHSL2 NKAP NKRF NLGN3 NLGN4X NONO NOX1 NR0B1 NRK NSDHL NUDT10 NUDT11 NUP62CL NXF2 NXF2B NXF3 NXT2 NYX OCRL OFD1 OGT OPHN1 OTC OTUD5 P2RY8 PABIR2 PABIR3 PABPC1L2A PABPC1L2B PABPC5 PAGE1 PAGE2 PAGE2B PAGE4 PAK3 PASD1 PBDC1 PCDH11X PCDH19 PCSK1N PCYT1B PDHA1 PDK3 PDZD11 PDZD4 PFKFB1 PGAM4 PGK1 PGRMC1 PHEX PHF6 PHF8 PHKA1 PHKA2 PIGA PIM2 PIN4 PIR PJA1 PLAC1 PLCXD1 PLP1 PLP2 PLS3 PLXNA3 PLXNB3 PNCK PNMA3 PNMA5 PNMA6A PNMA6F PNPLA4 POF1B POLA1 PORCN POU3F4 PPEF1 PPP1R3F PPP2R3B PQBP1 PRAF2 PRDX4 PRICKLE3 PRKX PRPS1 PRPS2 PRRG1 PRRG3 PSMD10 PTCHD1 PTGDR PUDP PWWP3B RAB33A RAB39B RAB40A RAB9A RAB9B RADX RAI2 RAP2C RBBP7 RBM10 RBM3 RBM41 RBMX RBMX2 RENBP REPS2 RGN RHOXF1 RHOXF2 RHOXF2B RIBC1 RIPPLY1 RLIM RNF113A RNF128 RP2 RPA4 RPGR RPL10 RPL36A RPL39 RPS4X RPS6KA3 RPS6KA6 RRAGB RS1 RTL4 RTL5 RTL8A RTL8B RTL8C RTL9 S100G SAT1 SATL1 SCML1 SCML2 SEPTIN6 SERTM2 SH2D1A SH3BGRL SH3KBP1 SHOX SHROOM2 SHROOM4 SLC10A3 SLC16A2 SLC25A14 SLC25A43 SLC25A5 SLC25A53 SLC25A6 SLC35A2 SLC38A5 SLC6A8 SLC7A3 SLC9A6 SLC9A7 SLITRK2 SLITRK4 SMARCA1 SMC1A SMIM10 SMIM10L2A SMIM10L2B SMPX SMS SNX12 SOWAHD SOX3 SPACA5 SPIN2A SPIN2B SPIN3 SPIN4 SPRY3 SRPK3 SRPX SRPX2 SSR4 SSX2B STAG2 STARD8 STEEP1 STK26 STS SUPT20HL2 SUV39H1 SYAP1 SYN1 SYP SYTL4 SYTL5 TAB3 TAF1 TAF7L TAF9B TBC1D25 TBC1D8B TBL1X TCEAL1 TCEAL2 TCEAL3 TCEAL4 TCEAL5 TCEAL6 TCEAL7 TCEAL8 TCEAL9 TCEANC TCP11X1 TCP11X2 TENM1 TENT5D TEX11 TEX13C TEX13D TEX28 TFE3 THOC2 TIMM17B TIMM8A TIMP1 TKTL1 TLR7 TMEM164 TMEM185A TMEM187 TMEM255A TMEM31 TMEM35A TMEM47 TMLHE TMSB15A TMSB15B TMSB4X TNMD TRAPPC2 TREX2 TRMT2B TRO TRPC5 TRPC5OS TSC22D3 TSPAN6 TSPAN7 TSPYL2 TSR2 TXLNG UBA1 UBE2A UBL4A UBQLN2 UPF3B UPRT USP11 USP26 USP27X USP51 USP9X UTP14A UXT VAMP7 VBP1 VCF2 VCX VCX3A VCX3B VEGFD VMA21 VSIG1 VSIG4 WAS WDR13 WDR44 WDR45 WNK3 WWC3 XAGE2 XAGE3 XG XIAP XK XKRX XPNPEP2 YIPF6 YY2 ZBED1 ZBTB33 ZC3H12B ZC4H2 ZCCHC12 ZCCHC18 ZDHHC15 ZDHHC9 ZFP92 ZFX ZIC3 ZMAT1 ZMYM3 ZNF157 ZNF182 ZNF185 ZNF275 ZNF280C ZNF41 ZNF449 ZNF630 ZNF674 ZNF711 ZNF75D ZNF81 ZRSR2 ZXDA ZXDB

Column: mmc8.xlsx-Excitatory_sex-Gene
Genes (656): ABCB7 ABCD1 ACE2 ACOT9 ACSL4 ADGRG2 ADGRG4 AFF2 AGTR2 AIFM1 AKAP14 AKAP17A ALG13 AMELX AMER1 AMMECR1 AMOT ANOS1 AP1S2 APEX2 APLN APOO APOOL AR ARAF ARHGAP36 ARHGAP4 ARHGAP6 ARHGEF6 ARHGEF9 ARL13A ARMCX1 ARMCX2 ARMCX3 ARMCX4 ARMCX6 ARSD ARSF ARSH ARSL ARX ASB11 ASB12 ASB9 ASMT ASMTL ATG4A ATP11C ATP2B3 ATP6AP1 ATP6AP2 ATRX BCAP31 BCLAF3 BCOR BCORL1 BEND2 BEX1 BEX2 BEX3 BEX4 BEX5 BGN BMX BRCC3 BRS3 BRWD3 BTK C1GALT1C1 CA5B CACNA1F CAPN6 CASK CCDC120 CCDC160 CCDC22 CCNB3 CCNQ CD40LG CD99 CD99L2 CDK16 CDKL5 CDX4 CENPI CENPVL1 CENPVL2 CENPVL3 CETN2 CFAP47 CFP CHIC1 CHM CHRDL1 CHST7 CITED1 CLCN4 CLCN5 CLDN2 CLIC2 CLTRN CMC4 CNKSR2 COL4A5 COL4A6 COX7B CRIPTO3 CRLF2 CSAG1 CSAG2 CSAG3 CSF2RA CSTF2 CT55 CTPS2 CUL4B CXorf38 CXorf58 CXorf65 CYBB CYLC1 CYSLTR1 DACH2 DCAF12L2 DCAF8L2 DCX DDX3X DGAT2L6 DGKK DHRSX DIAPH2 DIPK2B DKC1 DLG3 DMD DMRTC1 DMRTC1B DNAAF6 DNASE1L1 DOCK11 DRP2 DUSP9 DYNLT3 EBP EDA EDA2R EFHC2 EFNB1 EGFL6 EIF1AX EIF2S3 ELF4 ELK1 EMD ENOX2 EOLA1 EOLA2 ERAS ERCC6L EZHIP F8 F8A1 F8A2 F8A3 F9 FAAH2 FAM120C FAM133A FAM156A FAM156B FAM199X FAM3A FAM50A FAM9B FANCB FGD1 FGF13 FGF16 FHL1 FLNA FMR1 FMR1NB FOXO4 FOXP3 FRMD7 FRMPD3 FRMPD4 FTSJ1 FUNDC1 FUNDC2 G6PD GAB3 GABRA3 GABRE GABRQ GAGE10 GCNA GDI1 GDPD2 GEMIN8 GJB1 GK GLA GLOD5 GLRA2 GLUD2 GNG5B GNL3L GPC3 GPC4 GPKOW GPM6B GPR143 GPR173 GPR34 GPR50 GPR82 GPRASP1 GPRASP2 GPRASP3 GRIA3 GRIPAP1 GRPR GSPT2 GTPBP6 GUCY2F GYG2 H2AB2 H2BW2 HAUS3 HAUS7 HCCS HCFC1 HDAC6 HDAC8 HDX HEPH HMGB3 HMGN5 HNRNPH2 HPRT1 HS6ST2 HSD17B10 HSFX1 HSFX2 HTATSF1 HTR2C HUWE1 IDH3G IDS IGBP1 IGSF1 IKBKG IL13RA1 IL13RA2 IL1RAPL1 IL1RAPL2 IL3RA INTS6L IQSEC2 IRAK1 IRS4 ITGB1BP2 ITIH6 ITM2A JADE3 KANTR KCND1 KCNE5 KDM5C KDM6A KIAA1210 KIF4A KLF8 KLHL13 KLHL15 KLHL34 KLHL4 KRABD4 L1CAM LAGE3 LAMP2 LANCL3 LAS1L LDOC1 LHFPL1 LONRF3 LPAR4 LRCH2 MAGEA10 MAGEA12 MAGEA2 MAGEA2B MAGEA4 MAGEB10 MAGEC3 MAGED1 MAGED2 MAGED4 MAGED4B MAGEE1 MAGEE2 MAGEH1 MAGIX MAGT1 MAMLD1 MAOA MAOB MAP3K15 MAP7D2 MAP7D3 MBNL3 MBTPS2 MCF2 MCTS1 MECP2 MED12 MED14 MID1 MID1IP1 MID2 MMGT1 MORC4 MORF4L2 MOSPD1 MOSPD2 MPC1L MPP1 MSL3 MSN MTCP1 MTM1 MTMR1 MTMR8 MXRA5 NAA10 NAP1L2 NAP1L3 NBDY NDP NDUFA1 NDUFB11 NEXMIF NHS NHSL2 NKAP NKRF NLGN3 NLGN4X NONO NOX1 NR0B1 NRK NSDHL NUDT10 NUDT11 NUP62CL NXF2 NXF2B NXT2 NYX OCRL OFD1 OGT OPHN1 OPN1LW OTC OTUD5 P2RY8 PABIR2 PABIR3 PABPC1L2A PABPC1L2B PABPC5 PAGE1 PAGE2 PAGE2B PAGE4 PAK3 PASD1 PBDC1 PCDH11X PCDH19 PCSK1N PCYT1B PDHA1 PDK3 PDZD11 PDZD4 PFKFB1 PGAM4 PGK1 PGRMC1 PHEX PHF6 PHF8 PHKA1 PHKA2 PIGA PIM2 PIN4 PIR PJA1 PLAC1 PLP1 PLP2 PLS3 PLXNA3 PNCK PNMA3 PNMA5 PNMA6A PNMA6F PNPLA4 POF1B POLA1 PORCN POU3F4 PPEF1 PPP1R3F PPP2R3B PQBP1 PRAF2 PRDX4 PRICKLE3 PRKX PRPS1 PRPS2 PRRG1 PRRG3 PSMD10 PTCHD1 PTGDR PUDP PWWP3B RAB33A RAB39B RAB40A RAB41 RAB9A RAB9B RADX RAI2 RAP2C RBBP7 RBM10 RBM3 RBM41 RBMX RBMX2 RENBP REPS2 RGN RHOXF1 RIBC1 RLIM RNF113A RNF128 RP2 RPA4 RPGR RPL10 RPL36A RPL39 RPS4X RPS6KA3 RPS6KA6 RRAGB RS1 RTL4 RTL5 RTL8A RTL8B RTL8C RTL9 SASH3 SAT1 SATL1 SCML1 SCML2 SEPTIN6 SERTM2 SH3BGRL SH3KBP1 SHOX SHROOM2 SHROOM4 SLC10A3 SLC16A2 SLC25A14 SLC25A43 SLC25A5 SLC25A53 SLC25A6 SLC35A2 SLC38A5 SLC6A8 SLC7A3 SLC9A6 SLC9A7 SLITRK2 SLITRK4 SMARCA1 SMC1A SMIM10 SMIM10L2A SMIM10L2B SMPX SMS SNX12 SOWAHD SOX3 SPACA5 SPACA5B SPANXN3 SPIN2A SPIN2B SPIN3 SPIN4 SPRY3 SRPK3 SRPX SRPX2 SSR4 SSX2B STAG2 STARD8 STEEP1 STK26 STS SUPT20HL2 SUV39H1 SYAP1 SYN1 SYP SYTL4 SYTL5 TAB3 TAF1 TAF7L TAF9B TBC1D25 TBC1D8B TBL1X TCEAL1 TCEAL2 TCEAL3 TCEAL4 TCEAL5 TCEAL6 TCEAL7 TCEAL8 TCEAL9 TCEANC TENM1 TENT5D TEX11 TEX13D TEX28 TFE3 THOC2 TIMM17B TIMM8A TIMP1 TKTL1 TLR7 TMEM164 TMEM185A TMEM187 TMEM255A TMEM31 TMEM35A TMEM47 TMLHE TMSB15A TMSB15B TMSB4X TNMD TRAPPC2 TREX2 TRMT2B TRO TRPC5 TRPC5OS TSC22D3 TSPAN6 TSPAN7 TSPYL2 TSR2 TXLNG UBA1 UBE2A UBL4A UBQLN2 UPF3B UPRT USP11 USP26 USP27X USP51 USP9X UTP14A UXT VAMP7 VBP1 VCF2 VCX VCX3A VCX3B VEGFD VMA21 VSIG1 VSIG4 WAS WDR13 WDR44 WDR45 WNK3 WWC3 XAGE2 XAGE3 XG XIAP XK XKRX XPNPEP2 YIPF6 YY2 ZBED1 ZBTB33 ZC3H12B ZC4H2 ZCCHC12 ZCCHC18 ZDHHC15 ZDHHC9 ZFP92 ZFX ZIC3 ZMAT1 ZMYM3 ZNF157 ZNF182 ZNF185 ZNF275 ZNF280C ZNF41 ZNF449 ZNF630 ZNF674 ZNF711 ZNF75D ZNF81 ZRSR2 ZXDA ZXDB

Column: mmc9.xlsx-SupplementaryTable8-sample
Genes (29): AKAP11 ANK2 ANKRD11 ARID1B ASH1L AUTS2 CUL1 CUL3 DSCAM DYRK1A EBF3 FOXP1 GABRA1 GRIA3 GRIN2A HCN4 KDM6B NIPBL NRXN1 RB1CC1 SCN1A SCN2A SETD1A SMARCC2 SP4 SYNGAP1 TCF7L2 TLK2 TRIO

Column: mmc9.xlsx-SupplementaryTable8-gene
Genes (1062): A2M ABCA1 ABCC4 ABCG4 ABHD15 ABHD4 ACADS ACAP1 ACBD4 ACOT9 ACOXL ACSS3 ACTMAP ACTN1 ACTR3C ACVR1 ADAM12 ADAM9 ADAMTS5 ADAMTS8 ADAMTSL1 ADARB1 ADARB2 ADAT3 ADCY7 ADGRG2 ADH1A ADRA1A ADRA1B ADSS1 AEN AFF2 AGMO AGPAT2 AGT AIF1L ALK ALOX5 AMBN AMER1 AMOT ANGPT1 ANKRD13A ANKRD18B ANKRD30BL ANKRD35 ANO4 ANOS1 ANXA11 ANXA2 ANXA3 AOC2 AP1S2 APLF ARHGAP18 ARHGAP22 ARHGAP24 ARHGAP29 ARHGAP36 ARHGAP6 ARHGEF10 ARL9 ARMC3 ART5 ASB1 ASB12 ASGR1 ASTE1 ATAD3A ATG2A ATG4A ATP2A1 ATP2A3 B2M B3GALT4 B3GLCT B3GNT5 B3GNT8 BAIAP2L2 BAMBI BAZ2A BCAS4 BCL11A BCL11B BCL2A1 BCL2L15 BCL6 BDH2 BDNF BHLHE22 BHLHE40 BMF BMP2 BMP3 BMP8A BMX BNC2 BPIFC BRINP3 BSPRY BTNL9 C19orf38 C19orf73 C1QL4 C1QTNF1 C1QTNF2 C1orf210 C1orf54 C1orf56 C6orf118 CA2 CACNA1B CACNA1H CACNA2D1 CACNG3 CAD CALB1 CALB2 CALCA CALCB CARMIL1 CARTPT CASP2 CAST CASTOR1 CAV1 CBLB CBLN2 CCDC150 CCDC152 CCDC159 CCDC170 CCDC178 CCDC78 CCM2L CCND2 CCR10 CD101 CD36 CD9 CDCA3 CDCA5 CDH11 CDH20 CDH6 CDH7 CDHR2 CDK16 CDK18 CDKN1A CES3 CFAP299 CFAP69 CFAP74 CFAP77 CFP CHEK2 CHL1 CHRD CHRDL1 CHRM5 CHRNA3 CHRNA7 CHRNB3 CHRNE CHST3 CHST7 CHST9 CHSY3 CLDN14 CLDN6 CLDN7 CLEC2D CLEC2L CLIC1 CLMP CLN6 CLTRN CMBL CMTM4 CNGA3 CNKSR3 CNN2 CNTN2 CNTN5 CNTN6 CNTNAP3C CNTNAP4 COBLL1 COL1A2 COL24A1 COL2A1 COL4A5 COL5A1 COL5A2 COL6A3 CPA6 CPNE8 CPQ CRABP1 CRABP2 CRB1 CREB3L4 CRH CRHBP CRHR1 CRHR2 CRIP1 CRIP3 CRISPLD1 CRTAC1 CSRNP1 CTBS CTNNA1 CTSC CTSV CUBN CXCL14 CXCR4 CYP26B1 CYP27A1 CYP2C8 CYP2E1 DAB2 DAPK2 DBP DCAF12L2 DCC DCDC1 DDI2 DDR2 DEPDC1B DEPDC4 DGKK DHRS2 DIAPH2 DIO3 DLC1 DLK1 DMKN DMRTC1 DMRTC1B DNAH17 DNAJC3 DOCK1 DOCK10 DOCK2 DOCK4 DOCK5 DRC3 DSC2 DSEL DSG2 DSP DUSP19 DUSP6 DYDC2 ECM1 EDEM1 EDN3 EDNRA EFEMP1 EFNA1 EGFL6 EGFL7 EGR1 EHD4 ELF1 ELFN2 ELL ELL3 EME2 EML6 ENC1 ENG ENPP3 ENPP5 ENTPD3 ENTR1 EPB41L4A EPHA4 EPHA5 EPHA7 EPPK1 ERAS ERBB2 ERBB4 ERFL ERICH5 ERLIN2 ERO1B ESPL1 ESRRB ETV1 ETV4 EXOC3L1 EYA1 EYA4 EYS EZR F8A2 FAH FAM124A FAM162B FAM163A FAM184B FAM3B FAM81B FAT1 FBN2 FBXL22 FBXO17 FBXO4 FCMR FCSK FDXR FFAR4 FGD3 FGD5 FGF10 FGF17 FGF2 FGF20 FGF22 FGF5 FGF7 FHL3 FIBCD1 FIGN FKBP5 FLI1 FMN1 FN1 FNDC9 FOS FOSL2 FOXD4L1 FOXO4 FRAT2 FREM3 FRMPD1 FSTL1 FSTL5 FURIN FUT2 FXYD1 FXYD5 FZD7 GAB1 GABPA GABRD GABRG1 GABRG3 GAD1 GAD2 GAL GALNT10 GALNT3 GARIN1A GAS2 GCNT4 GFY GHR GHSR GINS3 GLB1L GLB1L2 GLDC GLIS1 GLIS2 GLRA2 GNAT3 GNG12 GNG5 GNG8 GNRH1 GOLIM4 GPC3 GPC4 GPC5 GPC6 GPNMB GPR143 GPR146 GPR158 GPR176 GPR3 GPR37 GPX2 GRAMD1B GRID2 GRIK3 GRIN2B GRIN3A GRM1 GRM2 GRM4 GRM8 GRP GSG1 GSG1L GSN GUCY2D H1-0 H2AC19 H2AC6 H2BC15 H4C3 HAPLN1 HEATR4 HEG1 HES1 HIF3A HK2 HLA-A HLA-B HLA-C HLA-DPB1 HLA-DQB1 HLA-DRB1 HMCN1 HMGB2 HMX2 HOXA1 HOXB4 HOXB5 HOXD1 HPGD HPS5 HPSE2 HPX HRH1 HS3ST1 HS3ST3A1 HS3ST3B1 HS3ST4 HS3ST5 HSD11B2 HSD17B14 HSD17B8 HTR2C HTR5A HTR7 HUNK HYKK ID1 ID2 IER5 IFI16 IGFBP2 IGFBP5 IGFL4 IGSF21 IL11 IL11RA IL13RA1 IL17RD IL1RAP ILDR2 INCA1 INPP4B INSL3 INSM1 INSYN2B IQCN IRAK4 IRS1 IRX3 IRX5 ITGA10 ITGA2B ITGA8 ITGAV ITPR1 ITPR3 IZUMO4 JADE2 JAG1 JPH1 JUN KANK3 KATNAL2 KAZALD1 KCNA1 KCNC4 KCND2 KCNH3 KCNH6 KCNH7 KCNIP3 KCNIP4 KCNK1 KCNN2 KCNT1 KCNT2 KCTD4 KDM6A KHDRBS2 KIAA1217 KIAA2012 KIF17 KIF20B KIRREL1 KIT KLC3 KLF11 KLHL15 KLHL34 KLHL4 KLK13 KLK6 KRT8 KY L3MBTL4 LAPTM5 LAYN LDB3 LDOC1 LGALS3 LGI2 LGR6 LHFPL2 LHX4 LHX6 LHX9 LIMD1 LIN9 LIPT2 LITAF LMO3 LOX LOXL3 LPAR4 LPXN LRAT LRFN2 LRIG1 LRP1B LRRC10B LRRC26 LRRC3B LRRC61 LRRTM4 LUZP2 LY6G5C MAFA MAFK MAML2 MAN2A1 MAN2B2 MAOB MAP3K7CL MARCHF11 MCTP1 MEGF11 MEI1 MEIS1 MELTF MET MFAP2 MFGE8 MGMT MIA2 MICAL2 MINAR1 MINAR2 MIS18BP1 MKX MLIP MMP26 MON1B MORC4 MORN3 MOV10 MOXD1 MPZ MRAP2 MRPL53 MSC MT1F MT1X MT2A MTARC2 MTMR10 MXRA5 MYD88 MYLK MYO5B MYOM1 MYPOP NABP1 NBPF14 NBPF19 NCAM2 NCKAP5 NDST3 NECAB1 NEFH NEK5 NENF NES NFIA NFIB NFKB1 NGF NGFR NHLH2 NHS NIBAN2 NIPAL2 NIPSNAP3B NKX6-1 NLGN1 NLRP3 NLRX1 NOL3 NOS1 NPAS2 NPB NPFF NPFFR2 NPIPB7 NPPB NPTX1 NPTX2 NPY1R NR0B1 NR1D2 NR3C2 NR4A2 NT5E NTN1 NTN4 NTNG2 NUDT18 NUDT8 NUFIP1 NUP62CL NUSAP1 NWD2 NXPH1 OLFML2B ONECUT3 OPRK1 OPRM1 OR9Q1 OSBPL7 P2RY1 PAGE4 PAK6 PALD1 PAQR8 PARVA PAX5 PCBP3 PCDH15 PCDHA10 PCDHB11 PCDHB16 PCDHB5 PCGF5 PCK2 PCP4 PCP4L1 PCSK1 PCSK5 PCTP PDE1B PDE1C PDE7B PDGFB PDGFD PDGFRL PDK3 PDYN PDZRN4 PELI2 PENK PER3 PFKFB3 PGF PHEX PHF19 PHLDA2 PHLDB3 PHYHIP PIEZO2 PIGA PIGZ PIK3AP1 PIK3C2G PKD2L2 PLAU PLEKHA2 PLEKHD1 PLEKHH2 PLGLB2 PLK2 PLPP4 PLPPR5 PLS3 PLXNA2 PMP22 PNPO PODXL POLR3G POMC POU3F2 PPARGC1B PPFIBP2 PPM1H PPP1R16B PPP1R3C PPP4R2 PRAG1 PRIMA1 PRKCH PRKG2 PRKX PRLHR PROB1 PROC PROKR2 PROX1 PRPH PRR29 PRRG1 PRSS23 PTGER3 PTGFR PTH1R PTH2 PTHLH PTK2B PTPRB PTPRH PTPRM PTPRQ PTPRT PTPRZ1 PTTG1 PUS1 PVR PWWP2B PYCARD PYDC1 QKI QNG1 QPCT RAB19 RAB29 RAB36 RAB37 RAMP1 RARA RASEF RASGEF1A RASGEF1C RASGRP1 RASGRP3 RASL11A RD3 REDIC1 REEP6 RELN REST RFLNB RFX8 RGMA RGPD2 RGS10 RGS16 RHOG RHPN1 RIT2 RLN2 RNASEL RNF144B RNF212B RNF217 RORB RPH3A RPP25 RPRM RPUSD1 RRAS2 RSPO2 RSPO3 RTEL1 RTL4 RUNX1 RWDD2B RXRG S100A10 S100A13 S100B S100Z SALL3 SAMD4A SAMSN1 SAPCD2 SATB2 SAXO2 SCG2 SCGB2B2 SCML4 SCUBE2 SEC24D SEMA3C SEMA5A SEPTIN12 SERPINB10 SERPINI2 SERTAD1 SERTM1 SERTM2 SFR1 SFRP1 SFRP2 SFRP5 SGCZ SGMS1 SGPP2 SGSH SH3BP4 SHC4 SHCBP1L SHD SHISA9 SHROOM2 SIAH3 SIDT1 SIGIRR SIM1 SIX3 SLC10A7 SLC12A7 SLC12A8 SLC14A2 SLC17A8 SLC18A2 SLC24A4 SLC25A21 SLC26A8 SLC27A2 SLC2A13 SLC35G1 SLC45A4 SLC6A1 SLC7A11 SLC7A3 SLC9A8 SLIT2 SLIT3 SLITRK1 SMAD7 SMCO4 SMIM20 SMOC1 SMPDL3B SNED1 SNTB1 SNX30 SNX7 SOCS1 SOCS3 SOHLH2 SORCS3 SOWAHC SOX1 SOX5 SPARC SPATA1 SPATA9 SPDYE13 SPDYE14 SPDYE15 SPDYE16 SPDYE2 SPDYE3 SPECC1 SPINK5 SPMIP2 SPNS2 SPON1 SPP1 SPRY2 SPRY4 SRD5A2 SSC4D SSH3 ST14 ST18 STAC STAG3 STARD4 STARD9 STAT4 STBD1 STC1 STEAP2 STEAP3 STK26 STK32B STS STUM STXBP2 STXBP3 STXBP6 SULF1 SUSD2 SUSD6 SYCP3 SYK SYN3 SYNDIG1 SYNDIG1L SYNPO SYNPR SYTL1 SYTL3 SYTL5 TAC1 TAC3 TACC3 TAGLN2 TCAF2 TCEAL6 TCERG1L TCF7L1 TCHH TEAD4 TECTA TEF TEN1 TENT5A TESMIN TFAP2A TFAP4 TFF3 TG TGFB3 TGFBR3L THBS2 THBS4 THNSL2 TIGD3 TIMP1 TIMP3 TINCR TLL1 TLL2 TMC2 TMCC3 TMEM132D TMEM176B TMEM187 TMEM213 TMEM229A TMEM233 TMEM243 TMEM255A TMEM255B TMEM31 TMEM51 TMPRSS15 TMPRSS6 TNFRSF10B TNFRSF1A TNFRSF9 TNFSF12 TNNI1 TNNT1 TNR TNS1 TNS3 TONSL TOX3 TPBG TPCN2 TPH1 TPM2 TPTE2 TRAF4 TREX1 TRIB3 TRIM25 TRIM59 TRIM61 TRIP10 TRMT2B TRMT9B TRPV2 TSHR TSHZ2 TSPEAR TST TTYH2 TUBA4A TUBA8 TUBB6 TXNRD2 TYSND1 UACA UBE2L5 ULBP3 UQCRHL USP18 USP38 USP43 UST UTS2 UTS2B VCAN VEPH1 VGF VPS13A VSNL1 WDR62 WFDC2 WLS WTIP XDH XK YBX2 YPEL4 ZBED4 ZBTB16 ZBTB49 ZC3HAV1 ZCWPW1 ZEB2 ZFP28 ZFX ZNF107 ZNF165 ZNF181 ZNF217 ZNF300 ZNF311 ZNF385B ZNF439 ZNF441 ZNF486 ZNF517 ZNF521 ZNF558 ZNF596 ZNF598 ZNF624 ZNF626 ZNF697 ZNF703 ZNF710 ZNF717 ZNF726 ZNF764 ZNF804B ZNF816 ZNF823 ZNF880 ZSWIM4
